Paper: PMC11246252
Gene lists read by software from the paper's tables and supplementary files (Rummagene). Names were converted to human gene symbols, whatever the organism studied; row order is not kept.

Column: 12020_2023_Article_3581.nxml-Table_2-Gene_locus; 12020_2023_3581_MOESM1_ESM.docx-0-Gene_locus
Genes (25): MBTPS1, NFKB2, BRAF, FKBP14, PTPN11, KMT2D, GHR, PSMD12, PAPSS2, ALMS1, ABL1, ERF, KMT2A, FGFR1, AR, RAD21, GNRHR, DNAJC21, ADAMTS10, PUF60, POLD1, ANKRD11, PIBF1, IGSF1, HSD3B2
